Paper: PMC3984361
Gene lists read by software from the paper's tables and supplementary files (Rummagene). Names were converted to human gene symbols, whatever the organism studied; row order is not kept.

Column: v1.xml-Table_2-Gene
Genes (31): GABBR1 SLC32A1 GABRB1 GABRA6 GAD2 GABRB2 CACNA1A GABRQ GAD1 GABRA2 GNAI2 GABARAPL1 SLC6A7 GABRP SLC6A13 GABRG1 SLC6A1 GPR156 GABARAPL2 SLC6A12 GABRR3 GABRA1 GABRA4 GABBR2 DBI GABRG2 SLC6A11 GABRA3 GABRR2 GABRR1 GABRE
